Source: Rummagene, which extracts columns of genes from supplementary tables. Genes are given as human symbols even where the study used another organism, and not in the table's order.

Genes (9): C12orf57, C2, C3, C4A, C5, C6, C7, C9, SUPT20H
Column: materials-15-03268.nxml--No_of_Composition
Caption: charge mixture composition on the chemical stability of porous glass-ceramic samples is shown in **Table 2**  Change in the samples’ weight after boiling in chemical media for 3 hH2OC1C2C3C4C5C6C7C8C9C10C11C12C13

Genes (10): C12orf57, C2, C3, C4A, C5, C6, C7, C9, FUT1, SUPT20H
Column: materials-15-03268.nxml--Composition_No

Paper: PMC9099654
